Source: Rummagene, which extracts columns of genes from supplementary tables. Genes are given as human symbols even where the study used another organism, and not in the table's order.

Genes (95): ACAN, ADRA2A, AGBL4, AGMO, ANAPC11, ANXA1, ARRB1, CAV1, CAV2, CCDC169, CCDC169-SOHLH2, CCDC68, CDH13, CEBPZ, CHTF18, CNR1, CPXM1, CSMD1, CUZD1, EIF1AY, EMB, ERAS, ERRFI1, FA2H, FGF4, FKBPL, FZD2, GLT1D1, GRPR, GSTM5, HERC5, HLA-DQB1, HMCN2, HMX2, INHBA, IQSEC3, KLF7, LAMA5, LAYN, LCP1, LLPH, LTBP4, MCTS2, MDK, MFGE8, MME, MYH14, MYOF, NDUFB4, NME4, PABPC4L, PCED1A, PDP1, PEG3, POTEE, POTEF, POTEI, PPDPF, PRTG, PTCH1, RAB25, RGPD2, RIGI, RIPOR1, ROMO1, RPS15, RPS28, RPS9, RTP1, SEMA6A, SENP2, SETD6, SFRP1, SLC15A4, SLC2A5, SLC30A8, SLC8A3, SOHLH2, SPP1, TKFC, TMEM132D, UAP1L1, USP53, ZIC2, ZNF229, ZNF248, ZNF300, ZNF486, ZNF528, ZNF578, ZNF613, ZNF615, ZNF649, ZNF662, ZNF736
Column: develop-152-205248-TableS3.xlsx-Day_0_DEGs-Table_S3_List_of_TPMs_and_DEGs_RNA-seq_for_Day-0_Day-5_and_Day14

Genes (151): ADRA2A, AFAP1, AGBL4, AK3, AKR1C3, ANKRD7, ANXA1, ARRB1, ASIC1, ATF5, BHLHE40, BTBD3, CALCR, CAPN2, CAV2, CCDC141, CCDC169, CCDC169-SOHLH2, CCDC68, CCDC80, CD4, CD99, CDH13, CHGB, CLN8, COL7A1, CORO2B, CPEB4, CPT1B, CR1L, CRISP2, CTSF, CXCL16, CYP4F2, DAZL, DDR2, DND1, DOCK9, DPPA2, DPPA3, EHHADH, EIF2AK4, ELAVL4, ELF3, EMB, ERAS, EXPH5, GABRA2, GABRG1, GABRP, GALNT3, GALNT9, GBP4, GDF3, GLT1D1, GPAT3, GSTM5, HEY2, HNMT, HPGD, HTR1D, IFITM1, IGFBP7, IZUMO2, KMT5A, LCP1, LEP, LNX1, LOXL2, MCTS2, MME, MRS2, MT1F, MT1G, MYH14, NACAD, NCAM1, NEDD9, NEFH, NLRP12, NME4, NOVA1, NR6A1, NTNG1, PARP8, PCDHA11, PCDHA13, PCDHGA10, PCED1A, PCP4L1, PCSK5, PCSK9, PHRF1, PRR36, PRSS21, PTCH1, PTPN5, PTPRN, RGPD1, RHOBTB3, RIGI, RTP1, SCD5, SCNN1G, SETD6, SFMBT2, SH3BP5, SIK1, SKIL, SLC15A4, SLC2A14, SLC2A5, SLC30A8, SLC5A12, SMARCA2, SOHLH2, SPART, SPP1, STC2, STRA6, STRN, SYT4, TAC3, TFPI, TFPI2, TIMP4, TLE1, TMEM132D, TMEM88, TNS3, TRDN, TRIM61, TTN, TUSC3, UAP1L1, UCKL1, UVRAG, VASH1, VLDLR, ZNF229, ZNF248, ZNF300, ZNF350, ZNF486, ZNF502, ZNF528, ZNF559, ZNF578, ZNF613, ZNF649, ZNF736
Column: develop-152-205248-TableS3.xlsx-Day_5_DEGs-Gene

Genes (1062): A2M, A2ML1, AASS, ABCA12, ABHD12B, ACAN, ACAP1, ACOXL, ACP3, ACP5, ACSL6, ACSS1, ACTA2, ACTL6B, ACVRL1, ADAM12, ADAM19, ADAM9, ADAMTS1, ADAMTS10, ADAMTS12, ADAMTS16, ADAMTS6, ADAMTS9, ADCY6, ADGRF5, ADGRG1, ADGRG2, ADGRG6, ADGRL3, ADGRL4, AFF3, AGAP3, AGO4, AK5, ALOX15, ALOX15B, ALOX5AP, ALPK2, AMIGO2, AMOTL1, ANGPT1, ANGPT2, ANGPTL2, ANGPTL4, ANKRD36, ANKRD36C, ANKRD44, ANO1, ANTXR2, ANXA9, AP1M2, APELA, APLN, APLP1, APOBEC3B, APOLD1, ARHGAP31, ARHGAP6, ARHGAP8, ARHGEF17, ARHGEF35, ARID5B, ARL2BP, ARL4C, ARPP21, ARSB, ASAP2, ASCL1, ASIC1, ASS1, ASXL1, ASXL3, ATCAY, ATOH8, ATP1A3, ATP6V0A4, ATP7A, B3GLCT, B3GNT5, B3GNT7, BAALC, BAHCC1, BCAN, BCHE, BCL11A, BCORL1, BEND4, BEST2, BGN, BHLHE40, BICC1, BIK, BIRC3, BMP1, BMP5, BMPR1B, BRINP1, BSPRY, BTBD19, BTG2, C13orf42, C19orf33, C1QL1, C1QTNF6, C1R, C1orf210, C2orf15, C5orf24, C6orf132, CA4, CACNA1I, CACNG5, CADM1, CADPS, CADPS2, CALB1, CALCRL, CALHM5, CAMK2A, CAMK2D, CAMSAP3, CAP2, CAPN13, CAPN2, CAPN6, CARMIL2, CASP10, CAV1, CBLC, CBX7, CBX8, CCDC141, CCDC146, CCDC169, CCDC169-SOHLH2, CCDC198, CCDC80, CCDC85A, CCDC92, CCKBR, CCL2, CCN2, CD177, CD24, CD248, CD82, CD8B, CD99L2, CDC50B, CDH1, CDH11, CDH2, CDH20, CDH3, CDH5, CDH6, CDKN1A, CEACAM21, CEBPA, CEP112, CERCAM, CFAP44, CFAP95, CFH, CGN, CHD5, CHP2, CHRD, CHRNA1, CHRNB4, CHST3, CHST4, CHST8, CHSY3, CILP2, CIMAP3, CKMT1B, CLDN2, CLDN3, CLDN6, CLDN7, CLEC11A, CLIP4, CLMB, CLN8, CLSTN2, CMTM3, CNMD, CNTFR, CNTNAP1, CNTNAP3, CNTNAP3B, COBL, COL11A1, COL12A1, COL15A1, COL1A1, COL1A2, COL25A1, COL2A1, COL4A1, COL4A2, COL4A5, COL4A6, COL5A1, COL5A2, COL8A1, COLEC12, COLGALT2, COMMD3, COPZ2, CORO2B, COX6B2, CPA4, CPE, CPED1, CPLX2, CPNE7, CPNE8, CPQ, CPXM1, CR1L, CR2, CRB3, CRHBP, CRIP2, CRIPTO, CRIPTO3, CRYBG1, CRYM, CSRP1, CUBN, CUEDC1, CUZD1, CXCL1, CXCL12, CXCR4, CYP26A1, CYP2S1, DAB2, DACH1, DAXX, DBNDD1, DBNDD2, DBX2, DCBLD2, DCC, DCHS1, DCLK1, DCLK2, DDHD2, DENND1C, DENND2A, DEPTOR, DHRS2, DHRS3, DIAPH2, DIRAS3, DKK2, DLC1, DMKN, DNAJA4, DNMT3B, DOC2A, DOCK10, DPEP3, DPF3, DPPA2, DPPA3, DPPA4, DPYD, DRP2, DUSP4, ECE1, ECEL1, ECHDC3, ECM1, EDEM3, EEF1A2, EFEMP1, EFNA3, EFNA5, EFNB1, EFNB2, EFR3B, EGFL6, EGFLAM, EGFR, EHF, EIF4E1B, EIF4EBP3, ELF3, ELK3, ELOVL2, EMILIN1, EMP1, EMX2, ENC1, ENPP5, ENTPD2, EPB41L4B, EPCAM, EPHA1, EPHA2, EPHA4, EPHA7, EPHB3, EPHX3, EREG, ESAM, ESM1, ESRP1, ESRP2, EYA4, F13A1, F2R, F2RL2, F3, FA2H, FAAH, FABP3, FAM124A, FAM13C, FAM162B, FAM167A, FAM20A, FAM3B, FAM89B, FAT1, FAT4, FBLN2, FBN1, FBN2, FBRS, FBXL16, FBXL17, FBXO2, FBXW10B, FCRL5, FER1L6, FGF16, FGF2, FGF4, FHIP1A, FILIP1L, FJX1, FKBP7, FKBP9, FLI1, FLNC, FLRT2, FN1, FOXA3, FOXC2, FOXD3, FOXH1, FOXI2, FOXI3, FOXK1, FOXL1, FOXO4, FRAT2, FRMD4A, FRMD4B, FRMD6, FUT2, FYTTD1, FZD1, FZD2, FZD5, GABRA5, GABRG1, GABRP, GABRQ, GALNT10, GALNT9, GBP1, GBX2, GCNT1, GCNT4, GDF10, GDF3, GDF7, GDNF, GLB1L3, GLI1, GLIS3, GLRB, GLS2, GLT1D1, GNG11, GNG12, GPC6, GPER1, GPR160, GPR161, GPR176, GPR183, GPSM1, GRB7, GREM1, GRIA3, GRID2, GRIP2, GRK5, GRM4, GRPR, GSE1, GSTM3, GUCA1A, GYPC, H6PD, HAPLN3, HBEGF, HCK, HEG1, HERC5, HESX1, HHAT, HHLA1, HIC1, HIVEP3, HMCN1, HMCN2, HMGA2, HOXA1, HPN, HRH3, HRK, HS6ST2, HSD11B2, HSH2D, HSPA2, HTR2C, HTR3A, HTR7, HTRA1, ICAM1, ICOSLG, IDO1, IER5L, IFI30, IFI44L, IFITM1, IGDCC4, IGF1, IGFBP5, IL18R1, IL1A, IL34, IL6ST, IL7R, INPP4B, IP6K3, ISL1, ISLR2, ITGA1, ITGA11, ITGA2, ITGA3, ITGA4, ITGA5, ITGA8, ITGAM, ITGAV, ITGB1, ITGB3, ITGB8, ITPKB, ITPRID2, ITPRIPL2, JARID2, JCAD, JUN, KCNG3, KCNH1, KCNH6, KCNJ16, KCNK12, KCNN1, KCNS3, KDF1, KDM6B, KIAA0408, KIAA1549L, KIF26B, KIF5A, KIFAP3, KIFC3, KIRREL1, KIT, KLF3, KLHDC1, KLK1, KLK10, KLK13, KLK4, KLK5, KLK8, KLRG2, KRTCAP3, L1TD1, LAD1, LAMC3, LAPTM5, LARGE2, LCN10, LDHD, LEF1, LGALS9, LHX2, LIG4, LIMS3, LIMS4, LIPG, LITAF, LIX1L, LNX1, LOXL1, LOXL2, LOXL4, LPAR6, LPCAT2, LPIN1, LRIG3, LRP12, LRP4, LRRC17, LRRC2, LRRK1, LRRN2, LRRN3, LSAMP, LTBP2, LYST, LZTS3, MADCAM1, MAF, MAGED2, MAL2, MAMDC2, MAML3, MAMLD1, MANEAL, MAP1A, MAP1B, MAP3K7CL, MAP7, MARVELD3, MAT1A, MATCAP2, MATK, MBNL1, MBNL2, MCHR1, MCOLN3, MDFI, MDFIC, MDGA1, ME3, MECOM, MEF2C, MEGF9, MEIS2, MEOX1, METRN, MEX3B, MFSD6L, MGLL, MICAL2, MMP14, MMP2, MMP25, MMP7, MMRN1, MN1, MPV17L, MRAP2, MSRB3, MST1R, MSX1, MT1G, MT1X, MTSS1, MUC3A, MUSTN1, MVP, MXRA5, MYH14, MYL4, MYLIP, MYO3A, NAIP, NANOG, NANOGP8, NAV3, NBPF10, NBPF14, NBPF15, NBPF20, NBPF26, NBPF8, NBPF9, NCALD, NCAM1, NCKAP5, NCOA6, NDRG2, NDUFC2-KCTD14, NECAB1, NEDD9, NETO2, NFIC, NID1, NIN, NKD1, NLRP1, NLRP12, NMNAT2, NMRK2, NOG, NOS1, NOTCH2, NOTCH2NLA, NOX4, NPAS1, NPAS3, NPPB, NPTX1, NR2F1, NR2F2, NRG1, NRIP1, NRP2, NSG1, NT5E, NTM, NTN1, OAF, ODAD3, ODAPH, ODF2, OGDHL, OLFM2, OPN3, OSBP2, OTX2, OVOL2, OXSM, P2RX1, PABPC4L, PACSIN1, PACSIN3, PAG1, PALLD, PALM2AKAP2, PALM3, PALMD, PAM, PAPPA, PARVA, PAX3, PAX8, PCBP4, PCDH10, PCDH17, PCDH19, PCDH9, PCDHA10, PCDHA2, PCDHA7, PCDHB10, PCDHGA10, PCDHGB4, PCDHGB6, PCDHGB7, PCDHGC3, PCDHGC4, PCDHGC5, PCK2, PCP4L1, PCSK6, PCSK9, PDE10A, PDE4D, PDGFB, PDGFC, PDGFRA, PDGFRB, PDLIM7, PEAR1, PHC1, PHC2, PHLDB2, PIEZO2, PIK3CG, PIK3R1, PIK3R3, PIK3R5, PIK3R6, PIM2, PIP5KL1, PKNOX2, PKP3, PLAAT5, PLAGL1, PLAT, PLAU, PLEKHG1, PLEKHG6, PLK2, PLPP2, PLXND1, PNMA2, PON2, PON3, POSTN, POTEE, POU2AF3, POU2F3, POU3F2, POU5F1, POU5F1B, PPM1J, PPM1N, PPP1R1B, PPP2R2B, PPP2R2C, PRDM1, PRDM14, PRDM2, PRKCA, PRKCQ, PRODH, PROS1, PROX1, PRR5L, PRRG4, PRRX1, PRSS16, PRSS23, PRSS8, PRTG, PTAFR, PTCHD4, PTGDS, PTGR3, PTPN6, PTPRD, PTPRE, PTPRM, PWWP3B, PXDC1, PYCARD, PYGO1, PYROXD2, RAB11FIP4, RAB17, RAB20, RAB25, RAB32, RAB37, RAB3A, RABGAP1L, RAI1, RALGDS, RARRES2, RASAL1, RASD2, RASGEF1A, RASGRP2, RASGRP4, RASIP1, RASL11B, RBFOX3, RBM24, RBM47, RBMS1, RBP7, RCAN1, RELN, RFTN2, RFX4, RGL1, RGMB, RGS20, RGS3, RGS4, RHBDL3, RHOB, RHOBTB1, RHOJ, RIMKLA, RIMS4, RIN2, RNF217, ROBO2, ROBO4, RORC, RPS6KA3, RTBDN, RTL5, RTP1, RUNX1, RUSC2, S100A14, S100A4, S1PR3, SAMD9L, SAMHD1, SATB2, SCAMP5, SCARF1, SCD5, SCG3, SCGB3A2, SCML1, SCNN1A, SDC3, SDK2, SEMA3A, SEMA3C, SEMA5A, SEMA6A, SEMG1, SEPHS1, SERPINB8, SERPINE1, SERTM2, SETD7, SFRP5, SGIP1, SH2D3A, SH3GL2, SH3RF3, SH3TC1, SHANK1, SHC3, SHD, SHISA3, SHISA7, SIK1, SIM2, SIRPA, SIRT1, SIX1, SLC15A1, SLC18A2, SLC19A3, SLC1A4, SLC27A2, SLC30A3, SLC30A8, SLC35D1, SLC43A1, SLC44A5, SLC51A, SLC52A3, SLC5A5, SLC6A1, SLC7A3, SLC9B2, SLCO2B1, SLCO4A1, SLFN12, SLIT2, SLITRK6, SMARCD3, SMIM11, SMIM24, SMOC1, SMPD1, SMPDL3B, SMTN, SMYD2, SNAI2, SNAI3, SNCB, SNTG2, SOAT1, SORCS2, SOWAHD, SOX15, SOX5, SOX6, SOX9, SPHK1, SPIB, SPMIP5, SPRY1, SPRY2, SPTB, SPTSSB, SRPX2, SSH1, ST8SIA1, ST8SIA2, ST8SIA4, STAC2, STARD13, STARD9, STEAP2, STK40, STMN2, STOX2, STRA6, SULF1, SULF2, SULT1C4, SUN2, SUSD6, SVIL, SVOPL, SYK, SYN3, SYNM, SYNPO, SYP, SYT4, SYT6, SYT7, SYTL2, SYTL5, TANC1, TBC1D9, TBX1, TBX18, TC2N, TCAF1, TCHP, TDRP, TEAD1, TENM2, TENT5B, TERF1, TESK2, TESMIN, TFCP2L1, TFEC, TGFB2, TGFBR1, TGFBR2, TGM2, THBD, THBS1, THBS3, THSD1, TIMP3, TIPARP, TJP3, TKTL1, TLE1, TLE2, TLE6, TLR4, TM4SF1, TMC5, TMEM109, TMEM125, TMEM132D, TMEM151A, TMEM151B, TMEM169, TMEM170B, TMEM54, TMEM88, TMPRSS2, TMSB15B, TNC, TNFRSF10D, TNFRSF11A, TNFRSF11B, TNFRSF8, TNFRSF9, TNFSF11, TNK1, TNRC18, TNS1, TP73, TPBG, TPD52, TRABD2A, TRIM14, TRPC4, TRPC6, TSHZ1, TSLP, TSPAN11, TSPEAR, TTC3, TTC39A, TTLL3, TUBA4A, TUBB4A, TUNAR, TXLNB, UCN2, UGP2, UGT8, ULK2, UNC5A, UNC5C, UPK1A, USP28, VASH1, VASH2, VAV1, VAX1, VENTX, VGLL3, VIL1, VIM, VRTN, VSIG10, VWDE, WDR72, WFDC2, WIPF1, WLS, WNT2B, WNT5A, WNT5B, WNT7B, WNT8A, YAF2, YBX2, ZAP70, ZBTB20, ZCCHC24, ZDHHC22, ZDHHC23, ZEB1, ZEB2, ZFHX3, ZFHX4, ZFP42, ZFPM2, ZFYVE16, ZNF296, ZNF398, ZNF436, ZNF469, ZNF503, ZNF516, ZNF518B, ZNF521, ZNF528, ZNF578, ZNF624, ZNF649, ZNF70, ZNF703, ZNF704, ZNF736, ZNF80, ZNF800, ZNF860, ZNF862, ZSCAN10, ZSWIM6, ZYG11A
Column: develop-152-205248-TableS3.xlsx-Day_14_DEGs-Gene

Genes (183): ADAMTS9, ADGRL4, AFF3, ANGPT2, ARL4C, ARPP21, BICC1, BMPR1B, BOC, CADM1, CAP2, CCDC80, CDH11, CDH2, CDH20, CDH6, CFAP44, CFL2, CLSTN2, COL11A1, COL12A1, COL4A1, COL4A6, COL8A1, COLGALT2, CUBN, DAB2, DACH1, DLC1, DOCK10, DPYD, EDEM3, EDN1, EFNA5, ELK3, EPHA4, EPHA7, EXT1, F3, FAT1, FBN1, FBN2, FBXL17, FJX1, FN1, FRMD4A, FRMD4B, FZD1, FZD2, GABRB2, GADD45A, GLI3, GLIS3, GREB1L, GRIA1, GYPC, H6PD, HAS2, HBEGF, HIVEP3, HMCN1, HMGA2, HS6ST2, ITGA1, ITGAV, ITGB1, ITGB8, ITPKB, JAG1, KCNH1, KIF26B, KIFC3, KIRREL1, LEF1, LGI1, LHX2, LRIG3, LRRN2, LRRN3, LYST, MAF, MAFB, MAML3, MAP1B, MBNL1, MDFIC, ME3, MECOM, MEF2C, MEIS2, MGLL, MICAL2, MN1, MYOF, NAV3, NBPF10, NBPF14, NBPF20, NCALD, NCAM1, NCKAP5, NEDD9, NPAS3, NR2F2, NRG1, NRG3, NRP1, NRP2, NTM, OPCML, PABPC4L, PALLD, PAPPA, PCDH17, PCDH7, PDE10A, PDE4D, PDGFC, PKNOX2, PLEKHG1, PLK2, PLXNA2, PNMA2, PON2, POSTN, POTEE, POU3F2, PRDM1, PRICKLE2, PROX1, PRR5L, PRTG, PTPRD, PTPRM, RAI1, RBMS3, RCAN1, RELN, RHOBTB1, RNF152, ROBO1, ROBO2, RUNX1, SAMD4A, SCD5, SCN7A, SEMA3A, SETD7, SH3RF3, SIM2, SIPA1L2, SLC30A8, SMYD2, SOX6, SPARC, SPRY2, ST6GALNAC5, ST8SIA2, STOX2, SUFU, SULF1, SUSD1, SVIL, SYNPO, TANC1, TEAD1, TENM2, TENT5A, TFEC, TGFBR2, THBS1, TIMP3, TIPARP, TLR4, TNC, TPBG, TXLNB, WLS, WNT5A, ZBTB16, ZFHX3, ZFPM2, ZNF521
Column: develop-152-205248-TableS3.xlsx-Day_14_TPMs-Gene_1

Paper: PMC12752504
